Paper: PMC11575450 (part 2 of 2)
Source: Rummagene, which extracts columns of genes from supplementary tables. Genes are given as human symbols even where the study used another organism, and not in the table's order.

Column: mmc6.xlsx-Sheet1-Unnamed_2
Genes (158): ACTB APBA3 AREG B2M BCL2 BCL2A1 BCL2L1 BCL3 C3 CCL11 CCL17 CCL2 CCL20 CCL22 CCL26 CCL27 CCL4 CCL5 CCL7 CCN1 CCR5 CD14 CD163 CD274 CD40 CD68 CD83 CEBPD COTL1 COXFA4L3 CRP CSF2 CSF3 CX3CL1 CXCL1 CXCL10 CXCL13 CXCL2 CXCL3 CXCL5 CXCL6 CXCL8 CXCR4 CYP7B1 ECHS1 EGR2 ELF3 ENTPD1 FAS FASLG FOSL1 GBP2 HBEGF ICAM1 IFIT1B IFNG IFNL1 IL10 IL12A IL12B IL12RB2 IL13 IL16 IL17A IL17C IL17F IL17RA IL19 IL1B IL1RN IL20 IL22 IL23A IL24 IL25 IL27 IL32 IL4 IL5 IL6 IL9 IRF1 ISG15 ITPR1 JAK1 JUN KLF2 KRT17 LCN2 LIF LRRK2 MAP2K3 MCL1 MMP1 MMP13 MMP3 MMP9 MPO MRC1 MT1A MT1E MT1F MT1G MT1M MT2A MYC NFATC1 NFKBIZ NOS2 OSMR PGF PI3 PLAU PRDM1 PTGS2 RGS16 S100A12 S100A7 S100A7A S100A8 S100A9 S1PR1 S1PR2 S1PR3 SELE SELP SERPINE1 SGK1 SLC12A3 SMAD2 SOCS1 SOCS3 SPP1 STAT1 STAT3 STEAP4 TBX21 TGFB1 TIMP1 TLR2 TLR3 TLR4 TNC TNF TNFAIP3 TNFRSF11B TNFRSF14 TNFRSF1B TNFSF11 TRAF4 TRAF6 TYMP VCAM1 VEGFA VEGFC VIM YWHAG ZC3H12A

Column: mmc6.xlsx-Sheet1-Unnamed_3
Genes (487): ACHE ACKR1 ACKR2 ACOD1 ADAM12 ADAM8 ADAMTS1 ADAMTS3 ADAMTS4 ADM AGER AIF1 AKIP1 AKR1B1 ALPL ANGPTL4 ANXA1 APOL6 ARL6IP5 ASS1 ATF3 ATF4 ATF5 ATP2A2 B2M BAX BCL2 BCL2A1 BCL2L1 BCL3 BDKRB1 BIRC2 BIRC3 BTG2 C1R C2 C3 CALCA CASP10 CASP3 CASP4 CCL1 CCL11 CCL13 CCL17 CCL2 CCL20 CCL22 CCL27 CCL3 CCL3L1 CCL3L3 CCL4 CCL5 CCL7 CCL8 CCNJ CCR1 CCR2 CCR5 CCR6 CCR7 CCR8 CCRL2 CD14 CD244 CD274 CD4 CD40 CD40LG CD44 CD69 CD74 CD80 CD83 CD86 CDKN1A CEBPD CFB CFLAR CHI3L1 CIITA CISH CLU CMPK2 CNR2 CREM CRISPLD2 CRP CSF1 CSF2 CSF2RB CSF3 CSRNP1 CTSB CTSS CTSZ CX3CL1 CX3CR1 CXCL1 CXCL10 CXCL11 CXCL13 CXCL16 CXCL2 CXCL3 CXCL5 CXCL6 CXCL8 CXCL9 CXCR1 CXCR4 CYBA CYBB CYP19A1 CYP1B1 CYP27B1 CYP7B1 CYTIP DDIT4 DDX5 DEPP1 DKC1 DNMT1 DNMT3A DPP4 DR1 DUSP5 EBI3 EDN1 EGLN2 EHD1 EIF4E EIF4EBP1 ELAVL1 ELF3 ENG ENPP2 EPSTI1 ETS2 FAS FASLG FCER2 FCGR2B FERMT3 FKBP5 FLT1 FMR1 FOSL1 FPR2 FST FURIN FUT7 G0S2 G6PD GAD1 GADD45B GBP1 GBP2 GBP3 GBP4 GBP5 GBP6 GCH1 GLA GNA15 GRN GTF2F1 GYS1 GZMB H4C15 H4C8 HAS2 HBEGF HDAC1 HELZ2 HERC5 HIF1A HK2 HLA-A HLA-DOB HLA-DRA HLA-E HLA-F HOMER1 HP HPRT1 HSD11B1 HSD17B2 HSPA5 ICAM1 IDO1 IER2 IER3 IFI16 IFIT1 IFIT1B IFIT2 IFIT3 IFITM2 IFITM3 IFNAR2 IFNG IFNGR1 IFNGR2 IGF2BP3 IGFBP4 IKBKE IKZF3 IL10 IL10RA IL12A IL12B IL15 IL15RA IL16 IL17F IL18R1 IL18RAP IL19 IL1B IL1R1 IL1RN IL2 IL20 IL21 IL22 IL23A IL23R IL24 IL25 IL26 IL27 IL2RA IL32 IL33R IL36A IL3RA IL4I1 IL4R IL6 IL6R IL7 IL7R IL9 INSRR IRAK1 IRAK2 IRAK3 IRF1 IRF4 IRF5 IRF7 IRF8 ISG15 ISG20 ITGA4 ITGA5 ITGAM ITGB1 ITGB3 JUN JUNB KDR KLRB1 LBP LCN2 LCP1 LDHA LDLR LEF1 LGALS9 LGALS9B LIF LIFR LTA LY96 MAP2K6 MAP3K8 MAPK11 MAPKAPK2 MARCKSL1 MASTL MCL1 MCM6 MCTP1 MEFV MMP1 MMP10 MMP12 MMP13 MMP3 MMP9 MT1A MT1E MT1F MT1G MT1M MT2A MTDH MUC1 MUC4 MX1 MYC MYD88 NAMPT NCR3 NFATC2 NFIL3 NFKB1 NFKB2 NFKBIA NFKBIB NFKBIE NFKBIZ NGF NIBAN1 NLRP7 NMI NOCT NOP56 NOS2 NPPA NR4A3 NTRK1 NUP210 OAS2 ODC1 ORM1 OSM OSMR OXTR P4HB PAK1 PCNA PCSK1 PDCD1 PDCD1LG2 PDE4B PDPN PFKP PGAM1 PI3 PIGR PIM1 PIM3 PLA2G2A PLA2G3 PLAA PLAU PLSCR1 POLR1B PRDM1 PRF1 PRKCD PSMB10 PSMB8 PSMB9 PSME2 PTGER2 PTGES PTGS2 PTP4A1 PTX3 RAB3C RAC2 RAN RARA RASA2 RASA3 REL RELA RELB RGS16 RIPK2 RPSA RRP1B RRS1 RSAD2 RUNX2 S100A10 S100A6 S100A8 S100A9 S1PR1 S1PR2 S1PR3 SAA1 SAA2 SAA2-SAA4 SAT1 SCLY SEC61A1 SELE SERPINA3 SERPINB3 SERPINB9 SERPINE1 SERPINF2 SERPINH1 SFTPA1 SHC1 SIGIRR SLAMF1 SLC10A1 SLC1A3 SLC20A1 SLC22A4 SLC25A25 SLC2A9 SMAD7 SNAI1 SOCS1 SOCS2 SOCS3 SOD2 SPI1 SPP1 SRGN SSTR2 STAT1 STAT3 STAT4 STAT5A STAT6 SUCNR1 TACC3 TAP2 TATDN3 TBX21 TCIM TFPI2 TGFB1 TGFB3 TGM2 THBS1 THY1 TICAM1 TICAM2 TIMP1 TLN1 TLNRD1 TLR2 TLR3 TLR4 TLR7 TLR8 TMEM176B TNF TNFAIP2 TNFAIP3 TNFAIP6 TNFRSF10A TNFRSF11B TNFRSF1A TNFRSF1B TNFRSF9 TNFSF10 TNFSF11 TNFSF13B TNFSF15 TRAF1 TRAF2 TRAF3IP2 TRAF6 TRAFD1 TREM1 TUNAR TYMP UAP1 UBD UBE2L6 UBE2V2 UGDH USP18 VASP VCAM1 VCAN VEGFA VEGFC VIM VSNL1 XDH YY1 ZC3H12A ZFP36 ZYX

Column: mmc6.xlsx-Sheet1-Unnamed_4
Genes (361): ABCC1 ACKR2 ACVRL1 ADAMTS1 ADAMTS4 ADGRE1 ADGRE5 ADM AHR AKR1B10 AKT1 ALAS1 ANPEP ANXA1 AREG ARL4C ATF3 ATP2A2 BAK1 BATF BAX BCL2 BCL2L1 BCL2L11 BCL3 BMI1 BST2 BTG2 BUB3 C3 C5AR1 CALCA CAPRIN1 CASP1 CASP3 CASP4 CASP7 CCL11 CCL2 CCL20 CCL3L1 CCL3L3 CCL4 CCL5 CCL7 CCNA1 CCR1 CCR2 CCR3 CCR4 CCR5 CCR6 CCR7 CD14 CD163 CD209 CD274 CD38 CD40 CD44 CD46 CD48 CD53 CD68 CD74 CD79A CD80 CD83 CD86 CDC6 CDKN1A CDKN2A CDKN2D CEACAM1 CEBPD CFLAR CFP CIB2 CIITA CISH CLEC10A CLEC4E CLU CRP CSF1 CSF1R CSF2 CSF2RB CSF3R CST3 CTR9 CTSB CTSC CX3CR1 CXCL1 CXCL10 CXCL13 CXCL2 CXCL3 CXCL5 CXCL6 CXCL8 CXCR3 CXCR4 CYBB CYP19A1 CYP1B1 CYTIP DNMT1 DPP3 DUSP16 DUSP6 E2F4 EGR2 ELAVL4 ENPP2 EOMES ERN1 ETS2 EZH2 FAS FASLG FCER2 FCGR1A FFAR2 FLI1 FOSL1 FOXP3 FPR2 FSCN1 GADD45B GADD45G GALE GBP2 GBP3 GCH1 GFAP GLRX GP5 GREM1 GRK2 GZMB HIF1A HLA-A HLA-DMA HLA-DQA1 HLA-DRB5 HP HSPA5 ICAM1 ICAM3 ICOS IDO1 IFI16 IFIT1 IFIT1B IFIT2 IFITM3 IFNG IGFBP4 IKBKE IL10 IL12A IL12B IL13 IL15 IL17F IL1B IL1R1 IL1RN IL2 IL20 IL21 IL22 IL23A IL23R IL25 IL2RG IL33R IL4 IL4R IL5 IL6 IL6R IL6ST IL7 IL7R IL9 IRF1 IRF4 IRF8 IRF9 ITGAM ITGB1 ITGB3 ITPR1 JAK1 JAK2 JCHAIN JUN JUNB KDR KLRB1 KLRD1 KRT14 LAG3 LBP LCN2 LDLR LGALS1 LIF LIFR LRG1 LTF LY86 LY96 LYZ MAP2K1 MCL1 MCM3 MET MIA2 MMP1 MMP10 MMP12 MMP13 MMP3 MMP9 MPO MSR1 MT1A MT1E MT1F MT1G MT1M MT2A MUC1 MYC MYD88 NAMPT NCF2 NFKB1 NFKBIA NGF NOS2 NRAS NUCB2 ORM1 OXTR PCNA PCSK1 PDCD1 PGF PHB1 PIM1 PLA2G2A PLA2G2D PLAU PLEK PPP1R15A PPRC1 PRDM1 PRF1 PROK2 PSMB10 PSMB8 PSMB9 PSME1 PSME2 PTGER4 PTGES PTGS2 PTP4A3 PTPRC RAB27A RASA3 RB1 RNASE6 RUNX2 S100A7 S100A9 S1PR1 S1PR2 S1PR3 SAA1 SAA2 SAA4 SBNO2 SELP SEMA4A SERPINA1 SERPINA3 SERPINE1 SGK1 SH3GLB1 SLC10A1 SLC39A14 SLC41A2 SLC7A7 SMAD7 SMIM3 SNAI1 SNX10 SOCS1 SOCS2 SOCS3 SOD2 SP110 SPI1 SPP1 SRA1 SRC STAT1 STAT3 STAT4 STAT6 STEAP4 STING1 STOM TAP1 TBC1D9 TBX21 TBXAS1 TFRC TGFB1 TGFBR1 TGM2 THBS1 THPO TIMP1 TLR1 TLR10 TLR2 TLR3 TLR4 TLR6 TLR7 TLR8 TLR9 TNC TNF TNFRSF10B TNFRSF11B TNFRSF12A TNFRSF1A TNFRSF1B TNFSF10 TNFSF11 TRAF3 TRAF6 TYK2 UBR2 VASP VCAM1 VEGFA VIM WARS1 XBP1 XCL1 XIAP XRCC5

Column: mmc6.xlsx-Sheet1-Unnamed_5
Genes (799): AAK1 ABCC1 ABCD2 ACKR2 ACOD1 ACP5 ACSL5 ACTB ADAM8 ADAMTS4 ADAMTS8 ADM ADORA2A ADRB3 AGER AIMP1 AK2 AKR1B1 AKR1B10 ALDH1A3 ALOX5 ALOX5AP ANGPTL4 ANKRD55 ANPEP ANXA1 ANXA11 APBA3 APOBEC3B APOL1 AQP3 ARF4 ARHGAP18 ARHGAP22 ARHGDIB ARID5B ARL6IP5 ASCL2 ASS1 ATF2 ATF3 ATF4 ATP2A2 ATP5PF B2M B4GALT1 BAX BCL10 BCL2 BCL2A1 BCL2L1 BCL2L11 BCL3 BCR BDKRB1 BDKRB2 BECN1 BHLHE40 BID BIRC2 BIRC3 BLVRA BPGM BST2 BTG1 BTG2 BTG3 BTN3A3 BUD23 C1QTNF1 C2CD4A C3 C3AR1 C5AR1 CA2 CALCA CALHM6 CALR CARD6 CARD8 CASP1 CASP10 CASP3 CASP4 CASP7 CASP8 CBR3 CCL1 CCL11 CCL13 CCL17 CCL18 CCL19 CCL2 CCL20 CCL21 CCL22 CCL25 CCL26 CCL27 CCL3 CCL3L3 CCL4 CCL5 CCL7 CCN1 CCND2 CCND3 CCR1 CCR2 CCR3 CCR4 CCR5 CCR6 CCR7 CCR8 CCRL2 CD14 CD163 CD1B CD1C CD200 CD209 CD247 CD274 CD28 CD38 CD3E CD4 CD40 CD40LG CD44 CD47 CD5 CD59 CD69 CD74 CD80 CD83 CD86 CDC42 CDC42EP2 CDH3 CDKN1A CDKN2A CEBPD CFB CFL1 CFLAR CH25H CHI3L1 CHI3L2 CHST11 CHST2 CIB2 CIITA CISH CLEC2D CLEC4E CLEC5A CLIC4 CLU CMIP CMKLR1 CNP CNR2 COL15A1 COTL1 COXFA4L3 CPT1A CPT1B CREB1 CREB3 CREB3L3 CREM CRISPLD2 CRP CSF1 CSF1R CSF2 CSF2RB CSF3 CST7 CTLA4 CTSB CTSC CTSS CTSZ CX3CL1 CX3CR1 CXCL1 CXCL10 CXCL11 CXCL13 CXCL16 CXCL2 CXCL3 CXCL5 CXCL6 CXCL8 CXCL9 CXCR1 CXCR2 CXCR3 CXCR4 CYBA CYBB CYLD CYP19A1 CYP1B1 CYP27B1 CYP7B1 CYTIP DAXX DCSTAMP DDX5 DENND2D DENND4A DEPP1 DHRS3 DNMT1 DOCK8 DPP4 DPYS DUSP10 DUSP16 DUSP2 DUSP4 DUSP5 DUSP6 EBI3 EDN1 EFHD2 EGLN2 EGR2 EHD1 EIF2AK2 EIF2B2 ELAVL1 ELF3 ELK1 ELK3 ELMO1 ENG ENPP2 EPHB2 ERN1 ESM1 ETS1 ETS2 ETV6 EXOC3L4 EXT1 FADD FAS FASLG FCAR FCER1G FCER2 FCGR2B FLT1 FNBP1 FOSL1 FOXF1 FOXP3 FPR1 FPR2 FSCN1 FST FTH1 FUT4 FUT7 FYN FZD5 G0S2 GADD45B GADD45G GBP1 GBP2 GBP3 GBP4 GBP6 GCH1 GCLM GFAP GFPT2 GLS GNA15 GNAI2 GNB4 GOSR2 GPD2 GPR176 GPR18 GPR84 GPR88 GPX1 GRK2 GRN GSDMD GSPT1 HAPLN1 HAS2 HAS3 HBEGF HCAR3 HDAC1 HERC5 HIF1A HIPK3 HIVEP1 HK2 HK3 HLA-A HLA-B HLA-DRA HLA-DRB4 HLA-DRB5 HLA-E HLA-F HP HPRT1 HSD11B1 HSH2D HSP90AB1 HSP90B1 HSPA4 HSPA5 HSPA8 HSPD1 HUS1 ICAM1 ICAM2 ICOS IDH2 IDO1 IER2 IER3 IFI16 IFI27 IFI6 IFIH1 IFIT1 IFIT1B IFIT2 IFIT3 IFIT5 IFITM1 IFNAR2 IFNG IFNGR1 IFNGR2 IFNL1 IFNL2 IGFBP4 IGFL1 IKBKE IL10 IL10RA IL12A IL12B IL12RB1 IL13 IL15 IL15RA IL16 IL17C IL18BP IL18R1 IL19 IL1B IL1R1 IL1RN IL2 IL20 IL21 IL21R IL22 IL23A IL23R IL24 IL25 IL26 IL27 IL27RA IL2RA IL3 IL32 IL33R IL36A IL3RA IL4 IL4I1 IL4R IL5 IL6 IL6R IL6ST IL7 IL7R IL9 INPP5D INSIG1 IRAK2 IRAK3 IRF1 IRF4 IRF5 IRF7 IRF8 ISG15 ITGA4 ITGA5 ITGAL ITGAM ITGAX ITGB1 ITGB2 ITGB3 ITGB6 ITGB7 ITPR1 JAK1 JUN JUNB KARS1 KCNJ2 KDR KLF2 KLF6 KLF7 KLRB1 KMO KRT6B KYNU L3MBTL3 LAMP3 LBP LCN2 LDHA LDLR LGALS9 LGALS9B LIF LIFR LIMK1 LITAF LPAR6 LRG1 LRRC8C LRRC8D LTA LTB LY6D LY96 LYN MAFF MAP2K3 MAP2K6 MAP3K14 MAP3K8 MAP4K4 MAPKAP1 MARCKSL1 MCF2 MCL1 MCM3 MECP2 MEFV MET MFHAS1 MICA MMP1 MMP10 MMP12 MMP13 MMP3 MMP9 MOB3C MPO MSC MSR1 MT1A MT1E MT1F MT1G MT1M MT2A MTDH MUC1 MUC4 MVP MX1 MYC MYD88 MYH7 MYH9 MYL6 MYO9B NAIP NAMPT NCF1 NCF2 NEDD9 NEFH NFATC1 NFATC2 NFKB1 NFKB2 NFKBIA NFKBIB NFKBIE NFKBIZ NGF NINJ1 NKX3-1 NLRP12 NLRP3 NME1 NNMT NOAZFP NOCT NOD2 NOS2 NPM3 NPPA NR4A3 NRIP1 NRROS NUCB2 NUMB NUP98 OAS1 OAS2 OAS3 OASL ODC1 OPTN ORM1 OSM OSMR P2RX2 P2RX5 P2RY6 P4HB PAK2 PANX1 PARP1 PARP14 PCK2 PCNA PCYT1A PDCD1 PDE4B PDIA4 PDPN PGF PHB1 PI3 PIGR PIK3CD PIK3CG PIM1 PIM2 PIM3 PKM PLA1A PLA2G2A PLA2G3 PLA2G4C PLAA PLAAT4 PLAU PLAUR PLOD2 PLSCR1 PMAIP1 PML PNPLA8 POU2AF1 PPIF PPP1R15A PPP1R3C PRDM1 PRKCA PRKCD PRL PROK2 PRSS23 PSMA2 PSMB10 PSMB8 PSMB9 PSME1 PSME2 PTGER4 PTGES PTGS2 PTPN12 PTPN2 PTPRC PTX3 QKI RAB32 RAC1 RARA RASGRF1 RASSF5 RB1 RCN3 REL RELA RELB RETN RFTN1 RFX5 RGS1 RGS14 RGS16 RGS20 RGS3 RHOA RIGI RIPK1 RIPK2 RIPK3 RNASE2 RND1 RND3 RNF125 RNF149 RNF31 RPS6KB1 RPSA RRM2B RUNX1 RUNX2 S100A10 S100A12 S100A7 S100A7A S100A8 S100A9 S1PR1 S1PR2 S1PR3 SAA1 SAMD4A SAMD9 SAT1 SCO2 SEC61A1 SELE SELL SELP SELPLG SERPINA3 SERPINB1 SERPINB9 SERPINE1 SERPINE2 SGK1 SIRPA SIRT6 SLAMF8 SLC10A1 SLC11A1 SLC15A3 SLC1A3 SLC20A1 SLC22A4 SLC39A8 SLC43A2 SLC5A5 SLC8A1 SLCO2B1 SMAD7 SMURF2 SNAI1 SND1 SNN SOAT1 SOCS1 SOCS2 SOCS3 SOD2 SOS1 SPHK1 SPP1 SRA1 ST3GAL5 ST6GAL1 ST8SIA4 STAT1 STAT3 STAT4 STAT5A STEAP4 SUPT4H1 SYNGR3 SYNPO SYT11 TALDO1 TAP1 TAPBP TBX21 TBXAS1 TCIM TDRD7 TERF2IP TFPI2 TFRC TGFB1 TGFB3 TGFBR1 TGIF1 TGM2 THBS1 THY1 TICAM1 TIFA TIMD4 TIMP1 TLR1 TLR2 TLR3 TLR4 TLR6 TLR7 TLR8 TLR9 TMEM176B TNC TNF TNFAIP2 TNFAIP3 TNFAIP6 TNFAIP8 TNFRSF10A TNFRSF10B TNFRSF10D TNFRSF11B TNFRSF1A TNFRSF1B TNFRSF4 TNFRSF6B TNFRSF8 TNFRSF9 TNFSF10 TNFSF11 TNFSF13 TNFSF13B TNFSF14 TNFSF15 TNFSF8 TNIP1 TNS3 TOX TRADD TRAF1 TRAF2 TRAF3 TRAF4 TRAF5 TRAF6 TRAFD1 TREM1 TRIM15 TRIM56 TRPC3 TUNAR TXN TYK2 TYMP UBD UBQLN2 UBR2 UCP2 UTP11 VASH1 VASP VAV2 VCAM1 VEGFA VEGFC VIM VMP1 VSIR WNT1 WTAP XBP1 XDH XIAP YWHAG YY1 ZC3H12A ZFP36 ZNF267 ZYX

Column: mmc6.xlsx-Sheet1-Unnamed_6
Genes (422): ABCC1 ACSL6 ADAM19 ADAM8 AHR ALDOA ANXA1 APOBEC3G AREG ARHGAP25 ARHGDIA ARHGEF2 ARHGEF3 ARHGEF6 ATF5 AURKA BATF BAX BCAT1 BCCIP BCL2 BCL2A1 BCL2L1 BHLHE40 BIRC3 C3 CALCA CAPG CARD6 CARD9 CASP1 CASP3 CASP4 CBLB CCL1 CCL11 CCL17 CCL2 CCL22 CCL3 CCL3L1 CCL3L3 CCL4 CCL5 CCND2 CCND3 CCR1 CCR2 CCR3 CCR4 CCR5 CCR6 CCR7 CCR8 CD160 CD2 CD200R1 CD244 CD247 CD274 CD28 CD38 CD3D CD3G CD40 CD40LG CD44 CD46 CD47 CD5 CD58 CD59 CD69 CD74 CD80 CD83 CD86 CD8A CD8B CDC25A CDC6 CDKN1A CEACAM1 CFLAR CFP CGAS CHN2 CISH CLSPN CMKLR1 CREB1 CSF1 CSF1R CSF2 CSF2RA CSF2RB CSF3 CSRNP1 CST7 CTLA4 CTPS1 CTSC CTSL CTSW CX3CR1 CXCL10 CXCL3 CXCL8 CXCR1 CXCR3 CXCR4 CXCR6 CYCS CYTH4 CYTIP DAPK1 DAPK2 DARS2 DDIT4 DDX21 DENND2D DKC1 DPP4 DUSP2 DUSP4 DUSP5 DUSP6 E2F4 EDN1 EEF1E1 EIF2S2 ELF1 ELOVL5 ENO1 ENPP2 ENTPD1 EOMES ETS1 EVL EXOSC9 FAM13B FAS FASLG FCER1G FCMR FGL2 FKBP2 FLT3LG FOXP3 FPR2 FYN GADD45B GADD45G GAPDH GARS1 GART GBP2 GCNT1 GFAP GFI1 GNL3 GPR183 GRN GZMA GZMB GZMK HAVCR2 HBEGF HCK HCST HDAC1 HEATR9 HHEX HK2 HLA-DPA1 HLA-DQA1 HLA-DQA2 HLA-DQB1 HLA-DRA HLA-DRB1 HLA-DRB5 HSP90B1 HSPA5 HSPD1 HVCN1 ICAM1 ICOS IDO1 IER3 IFI16 IFI6 IFNG IFNGR1 IFNGR2 IGFBP4 IKZF3 IL10 IL10RA IL12B IL12RB1 IL12RB2 IL13 IL17F IL18BP IL18R1 IL18RAP IL1B IL1R1 IL1RN IL2 IL22 IL23R IL24 IL26 IL27RA IL2RA IL2RB IL2RG IL3 IL33R IL4 IL4R IL5 IL6 IL7R IL9 INSIG1 IRAG2 IRF1 IRF4 ISG15 ISG20 ITGA4 ITGB1 ITGB7 ITK JAK1 JAK2 JAK3 JAML JUN JUNB KIR2DL4 KIR3DL1 KLF1 KLF6 KLRB1 KLRC1 KLRD1 KLRF1 KLRG1 KPNA1 LAPTM5 LCK LCP2 LDHA LDLR LIF LIFR LILRB4 LRRC32 LTA LTB LY6E MAP2K1 MAP2K6 MAPKAPK2 MAPKAPK3 MCL1 MME MMP25 MMP9 MTHFD2 MX1 MYC MYO1E NCR1 NCR3 NDRG1 NDUFA12 NETO2 NFKB1 NIFK NME1 NMI NOP2 NOS2 NR4A3 NT5E ODC1 OSBPL3 OSM PAX5 PCNA PDCD1 PDCD2L PDE3B PDE4A PDE4B PDIA3 PEA15 PGK1 PHB1 PHLDA2 PIK3R3 PIM1 PIM2 PINX1 PLA2G2D PLAC8 PMAIP1 PNP POLR1B POLR1C POLR2D POLR3K PPP1R15A PRDM1 PRF1 PRKD2 PRKX PROK2 PSMB1 PSMG1 PTGER2 PTGIR PTGS2 PTPN6 PTPN7 PTPRC PTPRJ PTRH2 PUS1 RAMP3 RCN1 RFFL RFTN1 RGS16 RHOC RNF157 RPS6KA5 RRAS2 S100A4 S100A6 S100A8 SATB1 SELL SELP SELPLG SEMA4A SERPINB9 SERPINE1 SIPA1 SIRPG SLA SLAMF1 SLAMF7 SLC2A3 SLC3A2 SNAP23 SOCS1 SOCS2 SOCS3 SOS1 SPP1 SPRED1 SRM STARD4 STAT3 STAT4 STAT5B STC2 STIP1 STK17A STK17B TBX21 TFRC TGFB1 TGFBR1 TIGIT TIMP1 TLR2 TNF TNFAIP3 TNFAIP8 TNFRSF10A TNFRSF10B TNFRSF10C TNFRSF10D TNFRSF11B TNFRSF12A TNFRSF13B TNFRSF1A TNFRSF1B TNFRSF4 TNFRSF8 TNFRSF9 TNFSF10 TNFSF11 TNFSF14 TPI1 TRAF1 TRAF2 TRAF5 TRAF6 TRIB2 UBE2W UCK2 UGP2 UMPS UPP1 VAV1 VCAM1 VDAC1 VEGFA VIM WDR3 WT1 XBP1 XCL1 XCL2 YARS1

Column: mmc6.xlsx-Sheet1-Unnamed_7
Genes (287): AHR AKT1 ALDOA ANXA1 AQP3 ARHGDIB ATF4 BCL2 BCL2L1 BCL2L11 BPGM BTG1 CAMK2D CASP3 CBLB CCL11 CCL17 CCL18 CCL19 CCL2 CCL3 CCL4 CCL5 CCND2 CCND3 CCR1 CCR2 CD160 CD2 CD209 CD226 CD244 CD274 CD28 CD33 CD38 CD40 CD40LG CD44 CD46 CD5 CD53 CD59 CD69 CD74 CD80 CD83 CD84 CD86 CD8A CD8B CDKN1A CEACAM1 CISH CKS2 CMKLR1 COPB2 CORO1A COX6C CPT1A CSF1 CSF2 CSF3 CTSW CX3CR1 CXCL10 CXCL2 CXCL8 CXCR4 CXCR6 CYP27B1 DARS2 DDX18 DPP4 DUSP5 EDN1 EGR2 EIF4E ELK3 ELOC ENO1 ENO3 EOMES ETS1 EXOSC8 FAS FASLG FBP1 FKBP1A FLT3LG FOXP3 FYB1 FYN G6PD GABPB1 GALM GAPDH GARS1 GCNT1 GDI2 GGT5 GNL2 GNLY GPD2 GPI GZMB GZMK HAT1 HAVCR2 HBEGF HCST HIF1A HK1 HK2 HLA-DRA HLX HNRNPA2B1 HNRNPF HSPA8 HSPE1 ICAM2 ICAM5 ICOS IFI35 IFI6 IFIT1 IFITM1 IFNG IL10 IL12B IL12RB1 IL12RB2 IL13 IL15 IL15RA IL17F IL18R1 IL18RAP IL1R1 IL2 IL21 IL21R IL22 IL24 IL2RA IL2RB IL2RG IL32 IL4 IL5 IL6 IL7R IL9 IRF1 ISG15 ITGAX ITGB1 ITGB7 JUN JUNB KIR3DL1 KLF2 KLRB1 KLRC1 KLRD1 KLRG1 LAT LCK LDHA LEF1 LIF LSP1 LTA LYN MACROH2A1 MAP2K1 MAPKAPK3 MCL1 MCM5 MICA MICB MKNK1 MT1G MTA2 MX1 MYC MYD88 NAGA NCR1 NCR3 NFIL3 NFKB1 NFKBIA NME1 NOS2 OAZ1 P2RY6 PA2G4 PCNA PDCD1 PDCD5 PDE4B PDIA3 PDIA4 PFKFB3 PFKP PFN1 PGAM4 PGD PGK1 PGM2 PIK3R3 PIM1 PKM PLCG2 PLEK PMAIP1 PNP PRDM1 PRDX4 PRF1 PSAP PSMA5 PSMB10 PSMB8 PSMB9 PTP4A1 PTP4A2 PTPRC PTPRJ PYGL RAB8A RAC2 RAET1L RBPJ RBX1 RGS16 RPE RPIA S100A11 S1PR1 SELL SELPLG SERPINE1 SET SLC16A1 SLC16A3 SMAD2 SMAD7 SOCS1 SOCS2 SOS1 SP100 SPN SRGN SRSF7 STYK1 SYNPO TALDO1 TBX21 TCF7 TFRC THPO TIGAR TIMP1 TLR2 TNF TNFRSF10B TNFRSF10C TNFRSF1A TNFRSF9 TNFSF10 TNFSF11 TNFSF4 TPI1 TRIM5 TYROBP ULBP2 UPP1 VBP1 VCAM1 VDAC3 VEGFA XBP1 YARS1 YY1 ZFP36

Column: mmc6.xlsx-Sheet1-Unnamed_8
Genes (123): BATF BCL2 BCL2L1 BCL2L11 BSG CALHM6 CASP1 CASP3 CCL11 CCL17 CCL20 CCL3L3 CCL4 CCL5 CCND2 CCR7 CCRL2 CD1D CD2 CD244 CD27 CD28 CD38 CD40LG CD69 CD86 CDKN1A CMPK2 CSF2 CXCL10 CXCL13 CXCL8 CXCR3 DPP4 EIF2AK2 EOMES FASLG FCER1G FCGR2B FGL2 FOXP3 GBP5 GBP6 GZMA GZMB HAVCR2 HCST HERC6 HIF1A HLA-DRB5 HLX HSH2D IDO1 IFI16 IFIT1 IFIT1B IFIT2 IFIT3 IFNG IL10 IL12RB2 IL13 IL18R1 IL18RAP IL2 IL21 IL21R IL23A IL23R IL2RA IL2RB IL4 IL4I1 IL5 IL6 IL7R IL9 IRF4 IRF5 IRF7 ISG15 KLRB1 KLRC1 KLRD1 KLRG1 MCL1 MMP12 MMP9 MYD88 NCR1 NCR3 NEURL3 NOS2 OAS2 OASL PAX5 PCNA PDCD1 PRDM1 PRF1 PSMB9 PTPRC RSAD2 RUNX1 SELL SGK1 SLFN13 SOCS1 SOCS2 SOCS3 STAT2 STAT3 STAT4 TAP1 TBX21 TGFB1 TLR4 TNF TNFSF11 TRAF3 TYROBP USP18 XBP1

Column: mmc6.xlsx-Sheet1-Unnamed_9
Genes (114): ADGRE1 AHR APOL1 B2M BST2 CCL2 CCL20 CCL3 CCL4 CCL5 CCL7 CCND2 CCND3 CCR6 CD14 CD163 CD274 CD38 CD63 CD69 CD74 CD80 CD86 CEBPD CFLAR CIITA CKLF CR1 CSF2 CTLA4 CX3CL1 CXCL10 CXCL11 CXCL8 CXCL9 DEPP1 EGR2 EIF2AK2 EOMES FAS FASLG FOXP3 GADD45G GBP2 GZMB HLA-A HLA-B HLA-C HLA-DMA HLA-DMB HLA-DOA HLA-DOB HLA-DPA1 HLA-DQA1 HLA-DQB1 HLA-DRA HLA-E ICAM1 ICOS IFNG IFNL1 IL10 IL10RB IL12A IL12B IL12RB2 IL13 IL15RA IL17F IL18BP IL1B IL1RN IL2 IL21 IL22 IL27 IL2RA IL4 IL5 IL6 IL9 IRF1 ITGAM LAG3 MCL1 MRC1 MX1 MYC NFATC1 NOS2 OAS1 PDCD1LG2 PIM1 PLAAT4 PRDM1 PTGS2 SOCS1 SOCS3 STAT1 STAT2 TAP1 TBX21 TLR3 TNF TNFRSF4 TNFSF10 TNFSF11 TNFSF13 TNFSF13B TNFSF14 TNFSF18 UBD VCAM1 VIM
